Paper: PMC8369617
Source: Rummagene, which extracts columns of genes from supplementary tables. Genes are given as human symbols even where the study used another organism, and not in the table's order.

Column: 13567_2021_Article_978.nxml--Cell_type
Caption: Target genes (Table **2**)  Primers and TaqMan probe sequences used for RT-qPCRNK cellsReverseIL-7RαPRF1GAPDHAPCsProbeTLR4MERTKMAFBINOSZBTB46XCR1FLT328S
Genes (8): TLR4, ZBTB46, XCR1, GAPDH, MAFB, PRF1, FLT3, MERTK
